Paper: PMC5517149 (part 2 of 3)
Source: Rummagene, which extracts columns of genes from supplementary tables. Genes are given as human symbols even where the study used another organism, and not in the table's order.

Column: elife-25555-fig8-data1.xlsx-Figure_8_source_data_1-Gene_names
Caption: Golgi apparatus and mitochondria (Figure 8A and B, Figure 8—figure supplement 1A and B; **Figure 8—source data 1**)  Comparison of the IP-interactome of RTN3L and FAM134B.Comparison of the IP-interactomes analyses were performed using the SILAC-labeling strategy in U2OS after 24 hr treatment with 1 µg/ml of doxycycline. Bafilomycin A1, 200 ng/ml, was added for 2 hr. Peptides with Log2 (Heavy/Light [H/L]) ratios ≥1 and a p value ≤ 0.05 were considered significantly enriched.DOI: http://dx.doi.org/10.7554/eLife.25555.032
Genes (1975): AAAS, AAK1, AASDHPPT, AATF, ABCD3, ABCE1, ABCF1, ABCF2, ABHD11, ABLIM1, ABRACL, ACAD9, ACCSL, ACIN1, ACLY, ACO1, ACOT9, ACOX1, ACP1, ACSL3, ACTB, ACTBL2, ACTG1, ACTL6A, ACTN1, ACTN4, ACTR1A, ACTR2, ACTR3, ACYP1, ADAR, ADD1, ADI1, ADK, ADRM1, AFAP1L1, AFDN, AFG2A, AFG2B, AFG3L2, AGFG1, AGK, AGL, AGO2, AHCY, AHNAK, AHNAK2, AHSA1, AIF1L, AIMP1, AIMP2, AK1, AK2, AKAP8, AKR1B1, ALDH18A1, ALDH1B1, ALDH3A2, ALDOA, ALG1, ALG13, ALG3, ALKBH5, ALOX5, ALYREF, AMIGO2, AMOTL2, ANLN, ANP32A, ANTKMT, ANTXR1, ANXA1, AP1G2, AP1M1, AP1S1, AP2A1, AP2A2, AP2B1, AP2M1, AP2S1, APC, APEX1, APOBEC3B, APOBEC3C, APOBEC3D, APOBEC3F, APOL2, APRT, AQR, ARF4, ARF5, ARF6, ARGLU1, ARHGAP21, ARHGAP23, ARHGEF17, ARHGEF2, ARHGEF39, ARHGEF5, ARID1A, ARL1, ARL3, ARL6IP5, ARL8B, ARPC1A, ARPC1B, ARPC2, ARPC3, ARPC5, ARPC5L, ARVCF, ASCC2, ASCC3, ASPH, ATAD3A, ATAD3B, ATG9A, ATL2, ATL3, ATP1A1, ATP1B1, ATP1B3, ATP2A2, ATP5F1A, ATP5F1B, ATP5F1C, ATP5F1D, ATP5ME, ATP5MF, ATP5MG, ATP5MK, ATP5PB, ATP5PD, ATP5PO, ATP6AP1, ATP6V0C, ATP6V1E1, ATXN2, ATXN2L, AUP1, AURKA, AXL, AZGP1, B2M, BABAM2, BAG2, BAG5, BAIAP2, BANF1, BAX, BCAP31, BCAS2, BCLAF1, BLM, BLVRA, BLVRB, BMS1, BNIP1, BOP1, BPHL, BPIFB1, BRAT1, BRIX1, BTF3, BUB3, BUD23, BYSL, C11orf98, C1QBP, C1orf21, C6orf120, C8orf82, CA2, CACNA2D1, CACYBP, CAD, CALCOCO1, CALCOCO2, CALD1, CALR, CAMK2D, CAMK2G, CAND1, CANX, CAP1, CAPN2, CAPNS1, CAPRIN1, CAPZA1, CAPZA2, CAPZB, CARD10, CARD19, CARHSP1, CARM1, CASK, CASP14, CAV1, CAV2, CAVIN1, CBFB, CBR1, CBX1, CBX3, CCAR1, CCAR2, CCDC102A, CCDC137, CCDC158, CCDC47, CCDC80, CCDC88A, CCDC88B, CCN1, CCNB1, CCT2, CCT3, CCT4, CCT5, CCT6A, CCT7, CCT8, CD109, CD2AP, CD2BP2, CD44, CD55, CD59, CDA, CDC20, CDC42, CDC5L, CDCA2, CDCA8, CDH13, CDH2, CDKAL1, CELF1, CENATAC, CENPE, CEP131, CEP89, CETN3, CFL1, CFL2, CGGBP1, CGN, CHAC2, CHCHD3, CHD4, CHEK1, CHERP, CHLSN, CHMP1A, CHMP1B, CHMP2B, CHMP3, CHMP4B, CHMP6, CHP1, CHTF18, CHTOP, CIAO2B, CIP2A, CIRBP, CISD1, CISD2, CIT, CKAP4, CKAP5, CKB, CLCC1, CLDN12, CLIC1, CLNS1A, CLPTM1, CLPTM1L, CLTA, CLTC, CLU, CMAS, CMBL, CMSS1, CMTM6, CNBP, CNIH4, CNN2, CNN3, CNOT1, CNOT10, CNOT12, CNOT7, CNOT9, CNP, COA1, COA3, COBL, COIL, COL12A1, COMMD9, COMT, COPA, COPB1, COPB2, COPE, COPG1, COPS9, CORO1B, CORO1C, CORO2A, CORO2B, COTL1, COX20, COXFA4, CPNE3, CPOX, CPSF1, CPSF2, CPSF3, CPSF4, CPSF6, CPSF7, CRNKL1, CRYAB, CSDE1, CSE1L, CSNK1D, CSNK2A2, CSRP2, CSTF1, CTCF, CTNNA1, CTNNA2, CTNNB1, CTNND1, CTPS1, CTSA, CTSB, CTSD, CTSZ, CTTN, CTTNBP2, CUL1, CUL3, CUX1, CYB5A, CYB5B, CYC1, CYCS, CYFIP1, CYP51A1, CYRIB, DAD1, DAP3, DAPK3, DARS1, DAZAP1, DBI, DBN1, DCAF7, DCD, DCTN2, DDB1, DDOST, DDX1, DDX10, DDX17, DDX18, DDX20, DDX21, DDX27, DDX28, DDX39A, DDX39B, DDX41, DDX47, DDX49, DDX5, DDX50, DDX55, DDX56, DDX6, DERL1, DERL2, DHCR7, DHFR, DHRS2, DHX15, DHX29, DHX30, DHX36, DHX37, DHX40, DHX9, DIMT1, DIXDC1, DKC1, DLAT, DLG1, DLG5, DLST, DMBT1, DNAJA1, DNAJA2, DNAJA3, DNAJB1, DNAJB11, DNAJB2, DNAJB5, DNAJC10, DNAJC13, DNAJC19, DNAJC21, DNAJC30, DNAJC7, DNAJC8, DNAJC9, DNM1L, DNMT1, DNPEP, DNPH1, DNTTIP1, DOCK6, DOCK7, DPF2, DPM1, DPM3, DR1, DRAP1, DRG1, DSC1, DSG1, DSG2, DSP, DST, DSTN, DUSP11, DUSP3, DUT, DYNC1H1, DYNLL1, EARS2, EBI3, EBP, ECD, ECSIT, EDC4, EDF1, EEF1B2, EEF1D, EEF1G, EEF2, EFHD2, EFTUD2, EIF1, EIF1B, EIF2A, EIF2AK2, EIF2B1, EIF2B5, EIF2S1, EIF2S2, EIF3A, EIF3B, EIF3D, EIF3E, EIF3F, EIF3G, EIF3I, EIF3K, EIF3M, EIF4A1, EIF4A3, EIF4E, EIF4G1, EIF5A, EIF6, ELAVL1, ELOA, ELOB, ELOC, ELOVL5, EMC2, EMC3, EMD, EMG1, ENO1, EPB41L3, EPB41L5, EPM2AIP1, EPRS1, ERAL1, ERBIN, ERC1, ERGIC1, ERH, ERI1, ERI3, ERLIN1, ERLIN2, ERP29, ERP44, ESYT1, ETFA, EVA1A, EWSR1, EXD2, EXOSC1, EXOSC10, EXOSC2, EXOSC3, EXOSC4, EXOSC5, EXOSC6, EXOSC7, EXOSC8, EZHIP, FABP5, FADS2, FAF2, FAM120A, FAM241A, FAM241B, FAM91A1, FAR1, FARS2, FARSA, FASN, FASTKD2, FASTKD4, FAT1, FAU, FBL, FBLL1, FDFT1, FEN1, FGF2, FHL2, FHOD1, FIBCD1, FIP1L1, FKBP2, FKBP8, FLII, FLNA, FLNB, FLNC, FLOT1, FLOT2, FMR1, FN3KRP, FNBP4, FNDC3B, FOCAD, FOXK1, FSCN1, FTH1, FTL, FTSJ1, FTSJ3, FUBP3, FUS, FXN, FXR1, FXR2, G3BP1, G3BP2, GABARAP, GABARAPL1, GABARAPL2, GALM, GANAB, GAPDH, GAR1, GART, GAS2L1, GAS2L3, GBF1, GCN1, GCSH, GEMIN4, GEMIN5, GEMIN7, GET3, GFPT1, GGCT, GJA1, GLG1, GLIPR2, GLO1, GLOD4, GLRX3, GMFB, GMPS, GNA11, GNA13, GNAI1, GNAI2, GNAI3, GNAO1, GNAS, GNB1, GNB1L, GNB2, GNB4, GNG10, GNG12, GNG5, GNL2, GNL3, GNL3L, GOLGA2, GOLGA7, GOLT1B, GOSR2, GPAT4, GPC1, GPC4, GPC6, GPRC5A, GPX8, GRB2, GRPEL1, GRPEL2, GRSF1, GRWD1, GSN, GSTK1, GSTP1, GTF2H4, GTF2I, GTF3C1, GTF3C2, GTF3C3, GTF3C4, GTF3C5, GTPBP10, GXYLT1, H1-0, H1-10, H3-7, H4C1, HACD3, HACL2, HADHA, HADHB, HAGH, HAT1, HAX1, HCFC1, HDLBP, HEBP1, HEBP2, HEG1, HELZ2, HIGD1A, HINT1, HIP1, HM13, HMBS, HMCN1, HMGCR, HMGCS1, HMMR, HNRNPA0, HNRNPA2B1, HNRNPA3, HNRNPAB, HNRNPC, HNRNPD, HNRNPDL, HNRNPF, HNRNPH1, HNRNPH2, HNRNPH3, HNRNPK, HNRNPL, HNRNPM, HNRNPR, HNRNPU, HNRNPUL1, HP1BP3, HPRT1, HS2ST1, HSD17B10, HSD17B11, HSD17B12, HSD17B8, HSDL1, HSDL2, HSP90AA1, HSP90AB1, HSP90B1, HSPA4, HSPA5, HSPA8, HSPA9, HSPB1, HSPB8, HSPD1, HSPE1, HSPG2, HSPH1, HUWE1, HYOU1, IARS1, IBA57, IDH1, IDH3B, IDI1, IFIT5, IFT25, IFT27, IGF2BP2, IGF2BP3, IGF2R, IK, IKBIP, IL18, ILF2, ILF3, IMMT, IMP3, IMP4, IMPDH2, INF2, IPO4, IPO5, IPO7, IPO9, IQGAP1, IQGAP3, ITGB1, ITPR1, ITPR2, ITPR3, ITPRID2, JCAD, JUP, KANK2, KARS1, KATNAL2, KCTD10, KHDRBS1, KHDRBS3, KHSRP, KIAA1217, KIAA1671, KIDINS220, KIF11, KIF18A, KIF22, KIF23, KIF2A, KIF2C, KIF4A, KIF5B, KIFC1, KIRREL1, KLHL12, KNSTRN, KPNA2, KPNA3, KPNB1, KPRP, KRI1, KRR1, KRT18, KRTCAP2, KTN1, LACTB, LACTB2, LAMA5, LAMB3, LAMC1, LAMTOR1, LAMTOR2, LAMTOR4, LANCL1, LANCL2, LARP1, LARP4, LARP4B, LAS1L, LAT2, LBR, LCLAT1, LCN1, LDHA, LDHB, LDLR, LEMD3, LEPROT, LGALS1, LGALS3BP, LGALS8, LGMN, LIG3, LIMA1, LIMCH1, LIPA, LMNA, LMNB1, LMNB2, LMO7, LONP2, LOX, LOXL2, LPCAT1, LRCH1, LRCH2, LRCH3, LRCH4, LRP10, LRPPRC, LRRC59, LRRFIP2, LSG1, LSM12, LSM14A, LSM14B, LSM2, LSM3, LSM4, LSM6, LSM8, LTF, LTN1, LTV1, LUC7L, LUC7L3, LUZP1, LYPLA1, LYPLA2, LYZ, LZTS2, M6PR, MACF1, MAD2L1, MAFF, MAGEA1, MAGEA4, MAGEB2, MAGED1, MAGED2, MAGI1, MAGOHB, MAGT1, MAP1B, MAP4, MAP4K4, MAP7D1, MAPK1, MAPRE1, MATR3, MBOAT7, MCM3, MCM4, MCM5, MCM6, MCM7, MCRIP1, MCRIP2, MDH1, MDH2, MED1, MELTF, MEMO1, METTL14, METTL17, MFGE8, MFN1, MGME1, MGST3, MICAL2, MICAL3, MICALL2, MIF, MIMS1, MISP, MIX23, MKKS, MLEC, MLF2, MMGT1, MMP2, MMP9, MMS19, MOGS, MOV10, MOXD1, MPG, MPHOSPH10, MPI, MPRIP, MPST, MRE11, MRGBP, MRM1, MRM2, MRM3, MRPL1, MRPL10, MRPL11, MRPL13, MRPL14, MRPL15, MRPL16, MRPL17, MRPL18, MRPL19, MRPL20, MRPL21, MRPL22, MRPL23, MRPL24, MRPL27, MRPL28, MRPL3, MRPL37, MRPL38, MRPL39, MRPL4, MRPL40, MRPL41, MRPL43, MRPL44, MRPL45, MRPL46, MRPL47, MRPL48, MRPL49, MRPL50, MRPL53, MRPL54, MRPL58, MRPL9, MRPS10, MRPS11, MRPS12, MRPS14, MRPS15, MRPS16, MRPS18B, MRPS2, MRPS21, MRPS22, MRPS23, MRPS24, MRPS25, MRPS26, MRPS27, MRPS28, MRPS30, MRPS31, MRPS33, MRPS34, MRPS35, MRPS5, MRPS6, MRPS7, MRPS9, MRTO4, MSH2, MSH6, MSI2, MSN, MT-ATP6, MT-CO2, MT-CO3, MTCH2, MTDH, MTERF3, MTHFD1, MTHFD1L, MTHFD2, MTPAP, MTPN, MTREX, MTX2, MVP, MYADM, MYBBP1A, MYH10, MYH14, MYH9, MYL6, MYL6B, MYL9, MYLK, MYO18A, MYO19, MYO1B, MYO1C, MYO1D, MYO5A, MYO5B, MYO6, MYO9B, MYOF, NAA40, NACA, NAF1, NAGK, NANP, NAP1L1, NAP1L4, NASP, NAT10, NBAS, NBN, NBR1, NCAPD2, NCAPG, NCBP1, NCBP2, NCBP3, NCLN, NCOA4, NDFIP1, NDUFA10, NDUFA13, NDUFA5, NDUFA6, NDUFA9, NDUFB10, NDUFB4, NDUFC2, NDUFS1, NDUFS2, NDUFS3, NDUFS7, NDUFV1, NDUFV2, NEDD4, NEDD8, NEFL, NEGR1, NEMF, NES, NEXN, NF2, NFIC, NGDN, NHP2, NIFK, NIP7, NKRF, NME1, NME3, NMNAT1, NOA1, NOB1, NOL6, NOLC1, NONO, NOP10, NOP16, NOP2, NOP56, NOP58, NOP9, NOSIP, NPEPPS, NPM1, NPM3, NRAS, NSDHL, NSUN2, NSUN5, NT5DC2, NTHL1, NTM, NTMT1, NTPCR, NUCLEOLIN, NUDC, NUDCD2, NUDT1, NUDT16L1, NUDT21, NUFIP2, NUMA1, NUMB, NUP107, NUP155, NUP160, NUP205, NUP37, NUP42, NUP50, NUP93, NUP98, NUSAP1, NXF1, OAT, OCIAD2, OGDH, OGT, OLA1, OPA1, OSBPL5, OSBPL8, OSBPL9, OSGEP, OSTC, OXA1L, P4HB, PA2G4, PABPC1, PABPC4, PABPN1, PACSIN3, PAICS, PAIP1, PAIP2, PALLD, PALM2AKAP2, PALS1, PARD3, PARK7, PARL, PARP1, PARP2, PARP4, PARS2, PATJ, PATL1, PAWR, PBXIP1, PCBD1, PCBP1, PCBP2, PCM1, PCMT1, PCNA, PDCD11, PDCD2L, PDCD6IP, PDF, PDHB, PDIA6, PDLIM2, PDLIM4, PDZD11, PEAK1, PEBP1, PELP1, PEX11B, PFDN2, PFKP, PFN1, PFN2, PGAM5, PGK1, PGLS, PGM1, PGRMC1, PGRMC2, PHAX, PHB1, PHB2, PHF3, PHF5A, PHF6, PHGDH, PHLDA3, PHLDB2, PHPT1, PIGK, PIGR, PIK3C2A, PIN1, PIP, PIP4P1, PIP5K1A, PIR, PITHD1, PITPNA, PITPNB, PKM, PKP2, PKP3, PKP4, PLAUR, PLBD2, PLCD3, PLCXD2, PLEC, PLEKHA5, PLEKHG3, PLK1, PLOD1, PLRG1, PMPCB, PMVK, PNO1, PNPLA6, POLDIP2, POLDIP3, POLR1C, POLR1E, POLR2A, POLR2B, POLR2C, POLR2E, POLR2H, POLR2J, POLR2L, POLRMT, POP1, POP7, POTEE, POTEF, PPA1, PPAT, PPFIBP1, PPIA, PPIB, PPIC, PPIF, PPIH, PPIL1, PPM1G, PPME1, PPP1CA, PPP1CB, PPP1CC, PPP1R10, PPP1R12A, PPP1R12B, PPP1R18, PPP1R9A, PPP1R9B, PPP2R1A, PPP2R5E, PPP6C, PRAF2, PRC1, PRDX1, PRDX2, PRDX3, PRDX4, PRDX5, PRDX6, PRKAR1A, PRKDC, PRKRA, PRMT1, PRMT5, PRNP, PROCR, PRORP, PRPF19, PRPF3, PRPF31, PRPF4, PRPF40A, PRPF6, PRPF8, PRPSAP1, PRR11, PRRC2A, PRRC2B, PRRC2C, PSAT1, PSIP1, PSMA1, PSMA2, PSMA3, PSMA4, PSMA5, PSMA6, PSMB1, PSMB2, PSMB3, PSMB4, PSMB5, PSMB7, PSMC1, PSMC2, PSMC3, PSMC4, PSMC5, PSMC6, PSMD1, PSMD11, PSMD12, PSMD13, PSMD14, PSMD2, PSMD3, PSMD5, PSMD6, PSMD7, PSMD8, PSME2, PSME3, PSPC1, PTBP1, PTCD3, PTDSS1, PTGES3, PTPMT1, PTPN1, PTPRF, PTRH2, PUF60, PUM1, PURA, PURB, PUS1, PWP2, PYCR1, PYCR2, PYCR3, PYM1, QKI, QNG1, QPCTL, QRICH1, QSOX2, RAB10, RAB13, RAB14, RAB18, RAB1A, RAB21, RAB31, RAB34, RAB3A, RAB3B, RAB3D, RAB43, RAB5A, RAB5B, RAB5C, RACGAP1, RACK1, RAD21, RAD50, RAE1, RAI14, RALY, RAMAC, RAN, RANBP1, RANGAP1, RAP2B, RARS1, RAVER1, RBBP4, RBBP7, RBM10, RBM14, RBM15, RBM15B, RBM19, RBM25, RBM27, RBM28, RBM3, RBM39, RBM42, RBM45, RBM6, RBM7, RBM8A, RBMS2, RBMX, RBMXL1, RBP1, RBX1, RCC1, RCC2, RCE1, RCL1, RCN2, RDH11, RDH14, RECQL, RECQL4, REEP4, REEP5, RER1, RETREG1, RETSAT, RFC1, RFC2, RFC3, RFC4, RFC5, RFLNB, RFTN1, RGS19, RHEB, RHOG, RHOT2, RIDA, RIN1, RINT1, RIOX1, RIOX2, RMDN1, RMI2, RNF170, RNF5, RNH1, RNMT, RNPS1, RO60, RPA1, RPA2, RPA3, RPIA, RPL10, RPL10A, RPL11, RPL12, RPL13, RPL14, RPL15, RPL18, RPL18A, RPL19, RPL21, RPL22, RPL22L1, RPL23, RPL23A, RPL24, RPL26, RPL26L1, RPL27, RPL27A, RPL28, RPL29, RPL3, RPL30, RPL31, RPL32, RPL34, RPL35, RPL35A, RPL36, RPL36AL, RPL37A, RPL38, RPL4, RPL5, RPL6, RPL7, RPL7A, RPL8, RPL9, RPLP1, RPLP2, RPN1, RPN2, RPP14, RPP25L, RPP30, RPP40, RPS11, RPS12, RPS13, RPS14, RPS15, RPS15A, RPS17, RPS18, RPS19, RPS19BP1, RPS2, RPS20, RPS21, RPS23, RPS24, RPS25, RPS27, RPS27L, RPS28, RPS29, RPS3, RPS3A, RPS4X, RPS5, RPS6, RPS7, RPS8, RPS9, RPSA, RPUSD3, RRAS, RRAS2, RRBP1, RRP12, RRP15, RRP1B, RRS1, RSBN1, RSBN1L, RSL1D1, RTCA, RTCB, RTN1, RTN3, RTN4, RTN4RL2, RTRAF, RTTN, RUVBL1, RUVBL2, S100A10, S100A16, S100A8, S100A9, SAFB, SAFB2, SAMD4A, SAMM50, SAP18, SAR1A, SARS2, SART1, SART3, SAV1, SCAMP2, SCAMP3, SCAMP4, SCD, SCRIB, SCRN3, SCYL1, SDCCAG8, SDF2L1, SDHA, SDHB, SEC11A, SEC16A, SEC22B, SEC23A, SEC23B, SEC24A, SEC24C, SEC61A1, SEC61B, SEC61G, SEC63, SEH1L, SELENBP1, SEMA7A, SERBP1, SERPINB6, SERPINE1, SERPINH1, SF1, SF3A1, SF3A2, SF3A3, SF3B1, SF3B2, SF3B3, SF3B4, SF3B5, SF3B6, SFN, SFPQ, SFXN1, SFXN3, SGF29, SGPL1, SH3BGRL, SH3BGRL2, SH3BGRL3, SHCBP1, SHMT2, SIGMAR1, SIPA1, SIPA1L1, SIRT7, SKP1, SLAIN2, SLC16A1, SLC1A5, SLC25A1, SLC25A10, SLC25A11, SLC25A12, SLC25A13, SLC25A19, SLC25A3, SLC25A5, SLC27A1, SLC27A4, SLC2A1, SLC35F2, SLC38A2, SLC39A14, SLC3A2, SLC44A1, SLC7A5, SLIRP, SLMAP, SLTM, SLX9, SMARCC1, SMARCC2, SMARCE1, SMC1A, SMC2, SMCHD1, SMIM7, SMNDC1, SMPD4, SMPDL3B, SMTN, SMU1, SNAP23, SNAPIN, SND1, SNRNP200, SNRNP70, SNRPA, SNRPA1, SNRPC, SNRPD1, SNRPD2, SNRPD3, SNRPE, SNRPF, SNTB2, SNU13, SNW1, SNX12, SNX3, SNX8, SNX9, SPAG5, SPATA20, SPATS2, SPATS2L, SPECC1, SPRYD4, SPTAN1, SPTBN1, SPTBN2, SPTLC1, SPTLC2, SQLE, SQSTM1, SRFBP1, SRP14, SRP19, SRP68, SRP9, SRPK1, SRPRA, SRPRB, SRR, SRRM2, SRRT, SRSF1, SRSF10, SRSF3, SRSF5, SRSF6, SRSF7, SRSF9, SSB, SSBP1, SSH1, SSH2, SSR1, SSR4, SSRP1, STAT1, STAU1, STAU2, STIP1, STK3, STOML2, STRAP, STRBP, STRIP1, STRN, STT3A, STT3B, STUB1, STX18, STX8, SUGP2, SUMF2, SUPT5H, SUPT6H, SURF4, SUZ12, SVIL, SYNCRIP, SYNE1, SYNE3, SYNGR1, SYNPO, TAF15, TAGLN2, TAPBP, TARDBP, TARS2, TAX1BP1, TBL2, TBL3, TBP, TCHH, TCOF1, TCP1, TECR, TEFM, TENM3, TEP1, TEX10, TEX264, TFAM, TFB1M, TFB2M, TFE3, TFG, TFRC, TGM2, TGM3, THEM6, THOC2, THRAP3, THY1, THYN1, TIA1, TIAL1, TIGAR, TIMM17B, TIMM21, TIMM44, TIMM50, TIMMDC1, TIMP2, TINAGL1, TIPRL, TJP1, TJP2, TK1, TKT, TLN1, TM9SF1, TM9SF2, TM9SF3, TM9SF4, TMA16, TMCO1, TMED1, TMED10, TMED9, TMEM109, TMEM11, TMEM126A, TMEM165, TMEM201, TMEM208, TMEM223, TMEM33, TMEM35B, TMEM43, TMEM50B, TMEM70, TMOD1, TMOD3, TMPO, TMX1, TNFAIP1, TNFRSF12A, TNIP1, TNPO1, TNPO3, TNRC6A, TNRC6B, TOE1, TOLLIP, TOM1, TOMM20, TOMM22, TOMM34, TOMM40, TOMM5, TOMM7, TOP1, TOP2A, TOP3A, TP53BP2, TPI1, TPM1, TPM2, TPM3, TPM4, TPR, TPRN, TPX2, TRA2A, TRA2B, TRAF4, TRAPPC3, TRAPPC5, TRIM21, TRIM23, TRIM25, TRIM27, TRIM28, TRIM32, TRIM4, TRIO, TRIP12, TRIP13, TRMT11, TRMT112, TRMT6, TRMT61A, TRPT1, TRRAP, TRUB2, TSG101, TSLIG3A, TSLIG3B, TSN, TSPAN9, TSPYL5, TSR1, TTN, TTYH3, TUBA1A, TUBA1C, TUBB, TUBB3, TUBB4A, TUBB4B, TUBB6, TUBB8, TUBGCP2, TUFM, TUSC3, TWF1, TWF2, TXN, TXN2, TXNDC12, TXNDC17, TXNDC5, TXNL4A, TXNL4B, TYMS, U2AF1, U2AF2, U2SURP, UACA, UBA1, UBAC2, UBAP2, UBAP2L, UBE2G2, UBE2K, UBE2L3, UBXN1, UCHL1, UFM1, UGGT1, UGP2, UHRF1, ULBP3, UNC45A, UPF1, UPF2, UPP1, UQCR10, UQCRC1, UQCRC2, UQCRQ, USE1, USP10, USP39, USP5, USP7, USP9X, UTP14A, UTP18, UTP23, UTRN, VAMP7, VAPA, VAPB, VAT1, VCP, VDAC1, VDAC2, VDAC3, VIM, VIRMA, VKORC1, VKORC1L1, VMA12, VMA21, VPS25, VPS28, VPS35, VPS4A, VRK2, VTA1, VTI1B, WBP2, WDR1, WDR11, WDR33, WDR36, WDR45B, WDR5, WDR6, WDR77, WDR82, WFS1, WTAP, XIRP1, XPO1, XPO5, XRCC1, XRCC5, XRCC6, XRN1, XRN2, XTBD1, XYLT2, YAE1, YARS2, YBX1, YBX3, YES1, YIF1B, YIPF4, YIPF5, YKT6, YLPM1, YME1L1, YTHDC1, YTHDF1, YTHDF2, YWHAB, YWHAE, YWHAG, YWHAH, YWHAQ, YWHAZ, ZBTB7A, ZC3H11A, ZC3H14, ZC3H7A, ZC3H8, ZC3HAV1, ZC3HAV1L, ZCCHC3, ZCCHC8, ZCCHC9, ZCRB1, ZFP36L1, ZFPL1, ZFR, ZNF148, ZNF185, ZNF207, ZNF281, ZNF326, ZNF638, ZW10
